Gene lists read by software from the paper's tables and supplementary files (Rummagene). Names were converted to human gene symbols, whatever the organism studied; row order is not kept.

Genes (298): SERPINI2 CMC4 ARFGAP3 FNTA PSMB2 RBM3 GAPDH RPS27A EEF1A1 SERP1 PNLIPRP1 TXNL1 LAMP1 SNRNP70 HNRNPAB TM7SF2 CPA3 PLA2G1B TCEA1 TUFM AQP8 SIX6 PNLIP CCT4 LASP1 HAP1 KDM5C ACSM3 RANGAP1 RPS17 CHN2 TMEM59 PPP4C HDLBP SEC61B SLC25A5 PRPS2 AP3B2 CLNS1A RPL3 RAP1GAP COX8A DHODH DHRS12 MKNK1 SLC43A1 MGLL SND1 TUBA1B SRP19 PNPLA6 CXCR3 KLK1 RAMP1 COPS5 DLG3 SLC39A8 PDIA2 PHC2 NUPR1 RPL37A MAP1A NDUFS8 SLC39A14 CCDC28A RPL35 PUM2 RPL11 UBR4 CSNK1G2 UFL1 TPST2 RPL29 RPL10 RPS3A GOT2 PGK1 IFT20 TALDO1 YES1 PLOD3 GFPT1 MCFD2 ZNF593 ORC5 OARD1 KDM2A PEX7 UBA1 CTRL IKBKG COG4 CCNC DHCR7 MTIF2 NRTN RPL31 NRCAM TCIRG1 DPEP1 HSD17B8 PPP1CA B4GAT1 RPS23 CELA2B COG5 NMT1 PRDX1 RPL7 FSCN1 RPL34 ARHGDIA TUBA3D NUCB2 PRG2 RPS12 CLDN10 P4HB LYRM1 PRSS3 CTRB2 CELA3A SSR4 RSL1D1 LYPLA2 BCAP31 SKIC2 GNPDA1 HLA-B TRIAP1 LETMD1 XBP1 SLC35A3 USF2 GPR37L1 ZNF33B P2RX1 RPL9 SPRR2D CCNG1 MTUS1 TBL2 CCPG1 SEC63 CTSA NSA2 AMY1A CFL1 GSTM3 PAIP2B RPL5 TUBB4B EIF4G1 PTPN20 PYGB C4orf46 CD164 DMD SFI1 AKR7A3 REG1B PTP4A3 CSTB CRYZ PDGFA NAA10 TIMM17B RPL36AL POLG PKM CPA2 LANCL1 THAP12 RPL24 ATXN2L GPI RABGGTB NFE2L1 RXYLT1 REG1A SARAF PPIA ME2 DDB1 SIAH2 TXLNA ACP1 CEP57 SEC22B SH3YL1 DNAJB9 TPT1 LYRM9 BNIP3 DNAJC11 IGBP1 LRRC37A2 SGTA ICA1 HDGF ATG9A RPS18 SPINK1 ELOB PSMB3 CAPNS1 BCAT1 WHR1 RPS7 GLRB TMEM184B FXYD2 CIRBP INTS10 RPL37 PSAP MIF CLPS INMT PRDX4 TMED10 GNMT IMPA2 MYD88 CTRC PIGH GTF3A PHF8 DNMT1 TMSB10 RPS4X CAPN1 ABR TADA3 PABPC4 INS DRC4 RAB40C GYG1 IFRD1 ITPRID2 SLC4A4 ANGEL1 RPL22 ACTN4 PSMB5 ENO1 CA12 EEF1B2 HLA-A RPS6 BRD2 PRPF8 RPS24 YWHAB BOLA2 CEL MVK ANPEP GP2 HPRT1 CPA1 TNFRSF1A UCN PSMD6 RPS13 ATOX1 ATP8B1 BBIP1 UBE2J1 GPX4 EIF6 ST6GAL1 AP3S1 RAB21 CPB1 SRP54 CD24 GATM RPL21 PGAM1 RPL41 RPL30 CELA2A CREBL2 RPL17 ATP6V0C ALDOA PACSIN2 TMED7 RPS26 NME4 ZNF22 EI24 RPL4 PDCD4 CCT8 MAPK8IP1
Column: 41598_2021_83015_MOESM7_ESM.xlsx-Dataset_DEGs_by_SAM-Unnamed_3
Caption: the largest in metastatic pancreatic cancer. There are 302 DEGs by SAM method (Table **S6**)  Supplementary Table S6

Genes (180): MSX1 NFIC PAX7 HOXA3 HOXA9 EBF1 GABPA NR5A1 STAT1 FOXK1 SPDEF GFI1 HERPUD1 NFE2 BARX2 BSX HOXB13 MSX2 HOXA13 E2F1 PITX3 CTCF GLI1 YY1 IRF1 NR1H3 SOAT1 HNF4A MEIS2 BACH1 ELF2 DBX2 HOXB8 ELK1 ISX MAFK CEBPD NKX3-1 ESX1 ELF1 RAB40B ATF1 BACH2 PRRX1 PAX4 PITX1 NHLH1 NKX2-1 GBX2 SRF CDX2 NKX6-1 FOXO1 MEF2A RORA NR6A1 ESR2 ZBTB18 TAL1 POU5F1 FOXJ2 HNF1A GUCY2D TGIF1 HOXB3 NR4A2 ZBTB14 INSM1 DLX5 GATA1 CUX1 FOS ZNF143 CRX POU3F4 FOSB MAF FOXA1 CREB1 DBX1 POU2F1 TBX5 GBX1 MNX1 ONECUT1 JUNB HOXA5 FOXD1 NR5A2 RBPJ ARID3A FOXD3 PLAU TLX2 SP1 PKNOX1 HENMT1 RREB1 VSX2 RUNX2 LHX3 JUND MAFB HOXA7 POU6F1 SOX1 ASCL2 PAX6 ESRRA JUN JDP2 BARHL1 ESR1 PPARA PHOX2A EN1 ISL2 GSC EHF HOXB7 HSF1 ATF4 ZEB1 ZIC1 MYF5 TFAP4 TEAD1 HOXC9 NRF1 POU4F3 OTX2 DMBX1 FOXC1 LHX4 LHX8 SPI1 PATZ1 RXRA POU3F2 FEV LMO2 TFAP2A EOMES RARA PDX1 ATF3 HOXB4 HOXD8 DLX2 KLF7 EGR1 ATF6 HOXC6 VAX2 HOXB9 TCF3 RFX1 ETS1 ZNF513 DLX3 NR1H4 SP4 E4F1 ELF3 PBX1 BARX1 PAX5 MYC PRRX2 TCF12 NFYA HOXC10 ARNT OTX1 SF1 ETV7 PPARG REST HOXB6 NOBOX
Column: 41598_2021_83015_MOESM7_ESM.xlsx-Transcription_factor-Analysis_Transcription_factor
Caption: the largest in metastatic pancreatic cancer. There are 302 DEGs by SAM method (Table **S6**)  Supplementary Table S6

Genes (36): CD52 CD37 UBE2L6 CD247 IFI30 CD74 LPXN HCLS1 IL23A FCER1G FOLR2 PSMB8 PSMB9 ARHGAP4 FCMR TNFAIP2 CD27 RAC2 RRAS PTPN6 PTPRCAP LSP1 BST2 LCK TYROBP CD3D C1QB ACP5 GPX1 HLA-A S100A4 SECTM1 PSME2 IFI35 CORO1A LST1
Column: 41598_2021_83015_MOESM11_ESM.xlsx-Sheet1-Gene_name
Caption: 20, 27 upregulation, and 1, 0, 1 downregulation in GSE15471, GSE62452, GSE56560, respectively (Fig. **10**)  Supplementary Table S10

Genes (2416): UCHL3 TSPAN5 TIMP1 CTBS KPNA1 WSCD2 ITGB5 EPHA7 SFTPB POLG ORC3 PROP1 SERBP1 ECHS1 ARHGEF10 TK1 EGR2 RARS1 INPP5J SLC34A1 ZMYND11 CNN1 ROS1 KDM6B PIKFYVE IRAG2 CD86 NFKBIA NEFH COL6A3 MED1 BAK1 GSTA1 TMED2 EIF2B1 KIAA0930 RBMXL2 PSME2 CDKN2A GP2 ST3GAL5 PSMB8 RPL36A TAF15 NADK SLC27A2 ANXA4 ABLIM3 IKZF1 NCKAP1L ID3 AQP9 MEOX2 ERF SEC62 CCR7 COL6A2 UBR4 CRP LEFTY1 PLA2G5 GGCX SLC6A12 FAM131B GNPDA1 RAMP2 ADAMTS3 EFNB2 PSAP ZNF324 PLOD1 PTPRU PYGL CABIN1 HOXA1 GSTA2 S100P HECW1 PFN1 LYSET TPST2 LRRC15 BCHE SLC8A2 FCGR1A SLPI NDC80 APLP2 COL9A1 CD83 TWF2 MAPK9 EDNRA SLC25A26 PPP4C GRM3 DNASE1 PSEN2 SULT1A1 ATOX1 FAP RFX1 MMRN1 RSL1D1 BCL2A1 CPSF1 GOLGA2 NDEL1 RPL21 ABCC2 CA1 TUBB4B CSF3 RTL8C COG4 MPO GAD2 DDB1 TBC1D12 FBP1 SPTAN1 TUBA4A TRIM38 PRPS2 H1-4 CPB1 AHNAK2 HSD17B6 TMED10 CMA1 SEMA3C PDIA3 VNN2 GPC3 HSDL2 REPS2 PSMB4 EFR3B QPCT PRMT1 CSTB CLEC16A HLA-A UCN CYB5R3 CCK SRSF2 SCHIP1 ADIRF SH2D2A TYMP CSTA RAB4A LMNB1 NRP1 ACP2 GPT NPY CCL4 BNIP3 SIX1 FHL2 S100A9 MKNK1 SAC3D1 PLCB4 FAM53B GP9 MRPL49 IL2RB ZNF85 HLA-DRB4 ACRV1 TNNI3 SPHK2 GOT2 FPGT NPM1 PDGFA BICD2 CDC25B ATRNL1 ABLIM1 LOX TMEM184B ALDH2 CAPN1 F2R TFF1 INSIG1 TFPI CUX2 MGAM TAF1C PDIA2 CYFIP1 BRD3 AP3M2 VTI1B CCL5 TMPRSS2 EFS SLC25A14 ITPR3 HMGA1 PSMD2 CREBL2 HAT1 PLEKHM1 HLA-DQA1 PLCB1 CCNG1 PNLIPRP1 TCIRG1 TFR2 ANKS1A TFPI2 HLA-DMA DOK1 GAA ELAVL1 CYP3A4 AMY1A EPHA2 GABPA GPD1 GPSM3 TDO2 PGM3 N4BP1 F8A2 GYS1 KCNE1 RABL3 CYTH1 UBE2S H2BC13 ABR MS4A1 BTC SEMG1 CR2 PIK3C2B LAMA4 MYO1F PDXK CCL21 PIP5K1B MAD1L1 SBF1 ZG16 PIM1 PC RTN1 RUNX1 SYP KLHL25 HCFC1 FAT1 BAAT PSG11 C4BPB AQP8 RPS12 GDI2 MMP13 EWSR1 MTTP ESRRG ASGR2 CDC37 LIPA NCAPD2 ZFP36 COL13A1 ABCB10 GABRR1 PTOV1 NRXN2 VIP CD37 PLOD3 KIT ADGRE5 SLITRK3 NUP210 ADH6 SUPT20H NDUFA5 PPP1CA P2RX4 SPEN KHDRBS2 MRS2 ATP1B3 LAMA3 SNX4 IL7R ACSL1 PCSK2 ITIH2 ALDH1L1 PPP6R1 ALDOA ACP1 CEP170 NECTIN2 LEFTY2 SPDEF LY96 TPM4 H2AB2 FGL2 IGFBP3 LGALS1 FCN3 COCH CSHL1 NCR1 DGKB EHD1 HPGD UBE2H ACYP2 PDCD2 CFHR4 CIT BRD1 APOA1 KIF2C HOMER2 HYAL1 PARP1 PJA2 FNBP1 ZBTB7A SCARB2 PLEK GBP2 NAB1 AGR2 TNFSF4 CAPNS1 LCP2 ELF4 TRIB2 STARD3 GPR137B GPR6 SERP1 INTS10 EGR3 HNRNPM CD3D COMT STARD8 RPE TOB1 EFEMP1 LRRN3 POM121 POLD2 ADORA2A MBTPS2 NOS1 SERPINE2 CDK3 PCOLCE GALT ZZEF1 LFNG ZNF33B HSD3B1 CXCL13 AOAH DKK1 AOC1 P2RX3 E2F2 MBL2 SNCA LMO3 NOP2 SRRM2 COL3A1 GPR20 RAC2 C1S RPS17 AMBP AKAP9 TMEM243 GRM7 NUMA1 FXYD1 RPL36AL PDE4B ANXA1 FUS TMX1 TTR AKAP12 CD27 PCNA RPRD2 NOC2L RNASE1 FYN CPSF6 KIAA0040 DNASE1L3 STAG1 ICAM2 DPM1 CCS GPC5 REG1A MTUS2 TMSB15A ADD1 C3AR1 LDHB BCLAF3 CFI KLK10 CEBPB MEF2B KRT19 RHBDD3 SLC39A8 GABRG2 LTB CPVL FADS2 CHRD BUB1B TTC28 TUBG1 SLC25A17 RRP1B GEM TOMM34 ZCCHC24 DYNC2LI1 CCL7 TSPO SERPINE1 CEACAM7 FAN1 SCNN1G IRF9 TMED7 B4GAT1 ART3 P4HB ANKRD40 HAO1 VNN1 OLFML2B CLEC11A TNFRSF21 ASGR1 SLBP HSD17B10 SLC25A40 PTPN6 AIRE SUGP2 CCN1 MAOA GNLY ALPL KLF9 ABCB1 CCR4 TULP1 COG5 ZIC1 FSCN1 MACF1 HCK VAMP5 GPX2 RFNG ADGRG2 DUSP6 KIN NEUROD1 DNMT1 GC CACNA1G HMOX1 CSK HLA-DMB TMSB10 PLA2G7 POU2AF1 POR SELL SEC61B NNMT PLEKHM2 TRAF1 AP3B2 BTN3A2 C4orf46 APOBEC2 MYD88 MCFD2 MED21 CALR B3GALT2 TOR1A UPK1B UBQLN2 PFAS RELN GGH GINS1 RPL34 WDR82 ABCG1 ASCL2 ME2 AXL NCK2 ENTPD5 IFT70A MXRA5 GUSB CLPS EPB41 CAVIN1 KCNJ5 SLC35D1 PDLIM4 BBIP1 UBL3 XCL1 GRIA3 FLNB FLNA ARPC1B PGLYRP1 CHL1 ZFC3H1 ZNF10 RIMS3 G0S2 THBS3 CELA3A EDDM3A PHYHIP CFTR MKI67 SPOCK1 NXF1 RPP14 S100A2 ENO2 LRRC8B CNTN5 TST ADAR CD14 UGT1A10 APOE RNF4 NOVA1 CDK5R2 NCOA6 RHOH RPS7 YWHAB DNM2 CPA1 FGF7 NDRG4 DTYMK KEL WIPF1 LAG3 SIPA1L3 GOSR1 RIDA ZNF195 C4BPA CELA2B TRPA1 HEXA MSI1 AASDHPPT ITGB7 TXNRD2 RBP4 PTK7 MTUS1 NAA10 IER2 MMP7 PMAIP1 FTL GTF2H5 MMP10 PTPN22 UNG C8B TGFBRAP1 ARID5B POLRMT CD101 SLC10A2 CCP110 DENND4A CLASP1 CD24 MGLL CTSA TNPO2 TCF3 HCLS1 KIF11 PTTG1IP CCL20 SRP54 SMC1A PPP3CA SNRPB OAS1 NDST2 PKM PTP4A3 PLA2G4C SPARC CHAF1B IL6 PACSIN2 CYP27A1 IGSF3 YES1 H2AZ1 LILRB4 CYP2C18 DMD GALE CDC27 CYC1 LSP1 CTRC LASP1 APOC2 GRK4 TBC1D31 SMO MAF ATF4 CDH18 ECH1 F12 PHC2 IFT20 C1QB TUT4 WDR46 LCT PTBP1 CCNB2 WDR1 OARD1 PLA2G15 ARHGDIA S100A10 ARID5A MYO7A CLIC1 RAMP1 CGREF1 CRIP1 SDC3 IL10 MRC2 SMAD3 DLK1 CYP2A7 CTSD MAN2B2 RAE1 TUBB CD53 RPL3 NCAM2 ELMO1 ZNF217 TUBA1B TNFRSF1B ATP6V0B HDAC1 SLC25A16 KCNK1 SLA PCGF1 TNC SNRNP200 IL4R GJA1 ADCY3 DMPK MCM6 CYP4F2 GSDME CST6 H4C3 NEUROG3 LRRTM2 DHCR24 EEIG1 CD2 ARF6 SELENBP1 GCGR NUCB1 CLCN7 HNRNPA2B1 RBMS3 MIOS CLCN3 DNAJC11 MSN RNF41 ACTN1 MORC2 IFITM1 BMP5 CYP2C9 TYROBP SERPINC1 MATN3 PPARD MTMR11 CPA3 NDRG1 LCAT CHI3L1 ELP4 DEDD FZD7 NSD2 HNRNPUL1 FGG WEE1 AP1S1 DMAC2L CLCN5 CD38 PLCE1 PGD S100A12 VPS72 PON3 CCDC106 CLK2 RPL35 MAPK7 PCSK5 BGN FNTA GTF3C2 PLG CALB1 ATP6V0C XBP1 RRBP1 SLC10A1 TFAP2C UBE2M GNB1 BOLA2 ARFRP1 CXCL9 PEX11A TNFRSF11A CRISP1 IGF2R SPON1 SEC63 ZNF174 GOT1 NDUFS8 COL11A1 ARG1 NFYA ENG COL4A1 ATXN2L PDE6H MFNG TRAM2 FOXM1 SERPINF1 SEC23A SCGB1D1 MMD IL23A CLDN10 TM4SF5 PXDN CAP2 CCNE2 KLK1 DNAJB1 MDK RPL7 COL1A2 MUC2 TRIP13 SEC11A DDX3Y IL1RAP CSF2RB DNAJB9 PAMR1 KCNJ13 AKR1C1 CD48 UQCRB P2RY6 CLDN4 ACAP1 DDX1 PSMD6 SHMT1 SLC38A3 LRP1 SERPIND1 HCCS GAS7 MAGOH GADD45G NR2F2 LDHA APOC3 LIPC SASH1 GZMA ARHGEF7 APOBEC3B SMPD2 VPS52 QSOX1 CTCF CETN1 RAB40AL MARCO FN1 ATP8A2 C8G CHEK1 CD180 SOCS1 PLAT VASP DRD5 GTPBP1 IBTK ARHGAP1 ALOX15 SERPINF2 JARID2 PROC RXYLT1 LY86 PTGIS PLEKHO2 GAPDH UGT2B4 AP4E1 ADAMDEC1 ALOX5AP DYRK4 STMN1 IL6R NR1D2 AURKB FGF6 SULF1 STARD13 LRP5 PLAAT4 MTMR4 EIF4A3 ZNF207 RYR2 SUCO ITGA3 ATP5MG SLC4A4 PCLO COL5A2 H2AC13 AFAP1 FKBP6 UCHL1 RPL17 CEACAM1 PGRMC1 NUAK1 NAPG TUBA1A KDM5C ST18 DCAF8 STAM2 PEA15 DNASE2 ARHGEF18 LYZ GULP1 ICMT NCF4 TNIP1 PIGF NT5E CPB2 CBLB TRIAP1 WASHC5 CLCN2 IMPG1 INMT SF3B4 NELFA BUD23 SH3PXD2A DIO1 AHNAK HAPLN1 TSPAN1 LBP TM7SF2 PROZ THBS2 EFNA1 F3 CDH17 SPTBN1 SPAG7 DAGLA CBR1 ABCA3 PGC PROS1 LOXL2 HPD HSPA6 FASN PRDM1 NINJ1 CYP1A2 TTC9 DNM1 WSB1 SMARCC1 RGS19 USP22 SPOCK2 AOX1 GCDH PSCA ETS2 OGFR NKG7 GNMT IL15RA MAGED2 ACSM1 GPRC5A TGM5 RPL39 DHODH FLOT1 MARCKS AFM BAZ2A ZNF117 ALB COL17A1 B4GALT1 DENND4B OASL CETP SLC26A4 ARHGAP45 CYP11B2 DCLRE1A C9 RPL6 RGS1 RHOBTB3 MYBL2 ASF1A SYK DVL3 SAT1 DAO HLA-DQB1 MAFF TAGLN RUNX3 PAIP2B FCER2 CLDN18 POLR2E XCL2 PTGES LAS1L NEO1 FBP2 LPIN2 SCGN FARSA PRODH2 TBP MKRN3 PLAUR PTDSS1 SPTA1 CYFIP2 SRPX2 CHD4 ALDH1A2 USP13 HDC QTGAL GALNT3 BLK GRK5 POSTN ADH1B AP2M1 TIE1 RALGAPA1 CTSS GLRX CELSR1 SERPINA1 CYBA CLEC10A GPNMB RDX AKAP1 RNF44 TNFRSF11B RPL22 DBF4 RAB40C PYROXD1 FKBP1A ZAP70 C22orf31 PRPF8 HOXA10 FSHR THOP1 SERPINH1 IL18R1 CP DKK3 MNT CDC45 GATM LIMCH1 EPB41L3 CTPS1 SDHA FGF13 NBL1 VCAN NR1H2 CHRNB3 GYG1 GPD1L KRT14 GANAB RFXAP SLC2A3 TMEM47 CLEC2B SCTR CNTFR SMARCB1 MAGEB2 TUBA3D KLRG1 DYRK2 UST ITSN2 TTK CXCL10 ATP6AP1 SPAG1 SRGN HLA-DRA PCSK6 UGT2B7 CKS1B KIF23 SFI1 CFHR3 PF4V1 PTPRC RAD21 GPR162 USF2 EPPIN HABP4 TMCC2 CAMK1 EIF4A2 APOL1 ALDH4A1 NR5A2 CYP2D6 ESM1 DIXDC1 ADAM12 B4GALT6 MATN4 SH3YL1 TARDBP MBNL2 PRDX2 LUM CCNO TSC22D1 SLC25A46 RPS27A RPL9 P2RX1 S1PR1 INSIG2 CXCR2 EIF3M LARS2 ACP5 ATF5 ZEB2 ADM IGFBP1 IFITM2 ICAM3 AP3S1 ALDH1B1 IRF7 SLC25A36 KIF5B MAPK4 HMGCS2 EHMT2 CLDN3 SLC16A1 FBN1 GMDS XPO1 WFS1 CYP3A7 PIGH DBP RDH16 NUP153 SRGAP2 BTN3A3 APCS GAB2 UBE2C GSTT1 PRCC CHSY1 DPYSL3 MYOC RASAL2 TNNI2 CCR1 ITGB2 TNFAIP2 AMD1 HBB CAV1 CPA2 PUF60 PATZ1 RPL4 WIPI1 SLC67A1 RHOB TBC1D9B RAB36 GJA4 ALAS1 PSMB2 SCRIB INPP5D CFHR1 CMC4 TBCB MYOF TBKBP1 KLKB1 ALDH3B1 NRCAM ID4 AGT KAT5 KCNN4 CPS1 RND1 RPL24 ELOB PMP2 PPP1CB PGK1 RPL30 SHC1 UPP1 CCT4 FXR1 CAP1 IFRD1 COPS2 SCN2A PALLD CD5L ZNF264 CRHBP UBE2L6 TERT OAS2 LEF1 TRAK1 CDC20 CRMP1 RANGAP1 MCM4 RPS4X TGIF2 TM9SF4 HSPA1A MVK LPCAT4 PCLAF VAV2 FCGR2B SKIC3 SLC4A7 ELL2 ETV5 MATK AHDC1 IGSF6 NUP93 ITGAL PLAU TNFRSF1A CACNA1S ANGEL1 FICD LAMC2 PFKFB1 TPP1 PRKDC COPA SH3BP5 IGFBP6 BTG2 LANCL1 RAN PPY NME4 GPX1 SLC25A44 RELB ENPP2 KDM5A TDRD3 GAS2 SMG5 HBZ SEMG2 PRORP H2AC19 SIAH2 KRT6A TLL2 SLC7A5 TGM2 APOF RPL11 RAD54L EPHB4 NHERF1 FCGR3A HSD11B1 SYT11 C1R LCN2 SERPINB8 KRT85 RPL29 DSTN ARSD MYRF SRPRA ATP8B1 PRTN3 THOC1 CTNND2 PLA2G2A DNAJC9 CD93 ISG20 HBA1 IL17RA TNFRSF10D TESK1 H2AP U2AF1 IL27RA VEGFD DAZ1 TCEA1 NID1 ITGA2 GRB2 PNLIP CLN5 MED20 IAPP POLR1F MIA RFX5 RGL1 CGRRF1 BCL10 MYL9 PALM2AKAP2 ADH1A MATCAP2 ITGA5 RBM3 NTRK1 RHOG PPARG SPAG6 NTRK2 GSAP RNPS1 TFF2 HLA-DPB1 DPYSL2 VLDLR NFKBIB GFPT1 PDE1B FETUB OLIG2 SCFD1 TCN2 DHX30 CSN2 PTGER4 RNF13 NEK2 PCSK1 PDE5A SEPTIN4 CASP1 RAB40A ANKRD7 FGB ADTRP CHN2 TXN2 TMEM186 MDC1 CDO1 ASXL1 TUBGCP3 CFL1 FABP1 F10 STAG2 ADGRG6 TBX6 SGCE RNF144A GLS2 GATC PHACTR4 GABRD NOP16 DMC1 ADORA1 MAP3K5 ASNS SART3 PFKP AKR1D1 DENND5A KCNJ12 ZNF652 FOXA1 RPS6 CYP4A11 TAF6 PHF8 SEMA3B CKB URB2 PRPF31 EPHX1 BIRC2 ALDOB SAA1 CFP FBN2 NPM3 MED12 R3HCC1L RAB4B SOSTDC1 SCGB2A1 HP ADAM19 SLC16A3 SLC22A1 H2BC5 MAEA G6PC1 LGALS4 E2F5 DEFB1 LY75 CYP2E1 CLEC4M TULP3 LYRM9 EEF1B2 CTSC FEN1 LPAR1 KCNJ15 CDH3 GNAI2 RPL5 IL10RA FAH HUS1 MAST2 RBMS1 HSPA12A WFDC2 IFT88 NREP ING1 SPINK4 FCHSD2 IL9 LPXN GPR37L1 NFE2L1 IDO1 CD68 HAP1 KIF3A MYH11 DRC4 SORL1 YIPF4 SLC6A9 SFTPC PRY2 PRSS3 HPRT1 DDX39A RND3 TRAK2 CSNK2B GCFC2 XRCC3 CTSK PHKB AHR PDE1C EGR4 DAB2 MCM7 PRPH2 TTYH2 EZH2 PCK1 PPP1R16B PAICS IFITM3 P2RX5 TNFAIP3 GPRASP1 PDE6C OSR2 CCL13 ACOT2 CD7 DEGS1 PRKAR2B NUPR1 TSPAN9 BCL9 CSNK1G2 DHH CHD1L SYNGR3 TPX2 TAX1BP3 STC2 CRLF1 BCAT1 TOP2A LYPLA2 VTN APOH ELANE CXCL8 ADAM21 ITPKB TNR PTPN18 PIN1 ANPEP LIPT1 TAT PKP1 MTF2 MTIF2 FXYD2 CEACAM6 HSPB1 NR1I3 TOM1L1 RAD9A ADNP PTGS2 ABTB2 DHX16 TMED3 PEX14 SNX17 SELP HECTD4 BCL11A PLK1 INSM1 SCNN1A ANG CKAP5 MX1 BOP1 STBD1 BEAN1 CXCR4 WDHD1 DENND3 MAP1B CCL3 CELA2A SASH3 KYAT3 SLCO1B1 AKAP17A SSX5 CELF1 HSPG2 DMP1 GLRB CXCR3 CCNT1 PSMB9 ETFB PPL MTHFD1 DOCK2 LYN ITGA7 COX7A2 FGF12 IFI6 RHD MORF4L2 GLB1 GCHFR REPS1 CRELD1 IFNA4 PDX1 UBA1 TPD52L2 PYGB FOXF1 CACNA1D HMGB2 CBX1 IFI35 AXIN1 PTPRN2 CYP2J2 ONECUT1 AMPD3 NUP205 GPR183 FMO3 IL2RG NXT2 TG ELOVL5 CDT1 TUBB3 TUBB4A ADCY7 FUCA1 KEAP1 AURKA MLXIP PIM2 HOPX IKBKG CEACAM5 PGAM1 CAPN5 CORO1A P2RY11 ATP6V0E2 IL2RA NEK3 ENDOU TMEM151B CHN1 CYP1B1 XPNPEP2 TEF HIRA CTSE MCM2 IBSP GNRH2 RALY POLA2 RFX2 MBP CRABP2 SLC25A13 TENM1 KIF1C SLC25A5 CYP2B6 GM2A CST7 KHSRP AHSG KLRB1 MYLK IGFBP4 RRAD CD52 IGFALS NRTN DAXX ATXN2 MAPK8IP1 KCNJ2 TRRAP ACOX2 SP110 DDAH2 BLZF1 SNRPA PEX7 CPN1 VSTM4 PXDC1 ADAMTS2 STIP1 LYRM1 ADAM8 DLG2 NSA2 FOXC1 RABIF PRDX4 KLF7 PECAM1 MSMB PAFAH1B3 RNF24 BNIP3L PPP2R1A RPL31 FASTKD2 CCDC57 SEC16A PSMB3 SEPTIN9 GPR37 ACTN3 ENPP1 ZNF384 TOPBP1 MYF6 TNFRSF14 MPDU1 PITRM1 TMEM158 CD1D SLC43A1 KPNA2 MX2 IRF1 SECTM1 GPI SIT1 SEL1L CFH IFNB1 TRIM25 GSN ENO1 BET1 GABBR1 UCP3 LST1 TMEM59 LOXL1 FER CD247 INPP5E SPN EVPL PDLIM7 NEFL CALD1 NIPSNAP2 PAPOLA SNRNP70 CALB2 PBXIP1 PAH CCDC69 SH3BGR ZNF140 GNA15 TOP3A ST6GAL1 C2 STK3 HLA-F RRAS TYK2 KCNA1 TIA1 CDK2AP2 SSX2 HUWE1 AKR7A3 MICU1 HABP2 CDS1 SDC1 ACAN C14orf132 APLNR NFATC2IP AGO2 LITAF IMPA2 MARCKSL1 RPS23 KHDRBS3 PDCD4 HDDC2 PASK SUPT4H1 GNAT1 CES1 SOX4 LAMP1 COL8A1 PRRC2B SSR4 ARL4A CTAG2 RPGRIP1 APOM TPT1 PPP2R5D PMPCA GAK SST PLD1 COX7A1 SNX13 LMO4 CES2 PDGFRL APBA3 AKR1C4 IRX3 SYF2 MYH15 POT1 NAALADL1 PROM1 SNTB2 PTGDS RNASE6 DNAJB4 CSDC2 SLC23A2 F5 PPIH EVI2B C8A GBP1 AEBP1 USO1 ASS1 NTHL1 MMP12 SIX6 TECR ALDH6A1 GDF10 USPL1 GTF3A AIF1 TRMT1 SERPINI2 EMP3 PDIA6 DLC1 PPP1R8 SAA4 SGTA ACTB CYP2C19 SGCA LDHC BRPF1 FKBP8 TRIM2 AOC2 NIT1 GAP43 CYP2A6 PRIM2 CLDN5 PITX1 BMP2K ITIH3 RGS13 RANBP1 SEMA7A ADH1C ATP5MC2 SEC22B ARFGAP3 MLLT11 ORC5 IL1R2 ASL CRX ADGRB3 DNAJC3 MAPK1IP1L PSG9 PUDP BGLAP RPS4Y1 ACY1 PFKM UBE2J1 UBD ZNF35 CA11 S100A13 TBXAS1 CKS2 CEMIP SERPINB5 CDS2 MFAP5 TYRO3 CD79A IFI16 ADRB2 RWDD3 INPPL1 S100A11 PTPRCAP ARHGAP25 H4C12 PLP1 ADARB1 ZBED4 KRT83 LAPTM5 S100A4 PTPRM NDUFS6 PIAS3 SEPTIN6 GPX4 SARAF PRKG2 H2AX CCNB1 MMP9 KCNA4 MECP2 FMOD RPS26 SMAD6 RCN1 PARD6A PTPN20 R3HDM1 GEMIN2 LETMD1 GCG ILF3 DPYS CYP4F11 SERPINB13 CLNS1A LCK CHGB FCN1 SLC5A6 TRIM14 STXBP2 ZBTB48 ZNF280B RNF40 HGFAC TIMM17B ZKSCAN4 CSPG5 WIF1 EI24 CIRBP HDGF GTF3C1 ST3GAL4 PHLDA1 SPP2 COMMD4 KRTAP5-9 MICB SERPINA6 IGBP1 AGA LIG3 ZIC2 HLA-B ITK ZFTRAF1 IREB2 COPS5 RPS3A CXCL6 ITGA1 FCGR2A ANXA3 MUC5AC MICAL3 ZNF473 CCL18 ST7 TPI1 TENT4A PKN1 WDR62 NECTIN1 GSTM3 LAPTM4B DES ABCB4 IFIT3 CLUH TSPAN4 ZNF22 ORM1 UAP1 HPX ARNT2 SAMD4A MAL USP5 HRAS ACSM3 REEP5 CCL27 ICAM1 RPS25 BEST1 KDM4C BBLN KDM2A UTY SLC39A14 UCP2 JUNB MAP1A PLA2G1B HLA-DOB ATP12A UFL1 IGF2BP3 ETV1 MACROH2A1 RPS24 HNRNPAB AGXT SRSF4 CYRIA SEC61G PPAT NAGPA KAZALD1 SDS CDH11 BCAP31 CD164 CRYBB2 SNAP91 BAG6 SPATA31C2 CHST2 CHRM3 SERPINA5 OR10H3 RGS10 PNP FOXJ1 NPIPB5 VOPP1 CD81 CD74 PCDH9 TMC6 CENPF DCAF1 AK4 HLA-G PDGFRB SLC35A3 CXCR5 TK2 SELPLG MYH9 CA12 THAP12 F9 FKBP5 LGMN TPM2 RNASEH2A LILRA4 ZWINT SGCG C6 PTTG1 SERPING1 CDH5 CRYGA CD46 SKIC2 SMARCA4 BRD2 ACTG2 R3HDM2 CCL8 B3GALT4 SOX12 MYCL PLA2G10 CDC14A HLA-DPA1 MNDA SP4 OLFML1 FGL1 SMC4 CCL19 PDK4 IL1RN GRIK5 CPN2 MAP3K14 KAT2A POLR1C IRS1 APOC1 ALOX5 EEF1AKMT3 SRF CLK3 DYRK1A STK10 SLC16A4 GALC PRDX1 CEP57 MFGE8 HERPUD1 NASP CYP21A2 AP2S1 TMEM97 CDK5R1 TSC2 TCL1A DOP1B DGAT1 EIF3E PAN2 NAPA NR2E1 CFB TOR1B PSTPIP1 SHBG DNASE1L1 SH3BP1 TRIM22 GALNT18 HLA-E LTBP2 PRG2 QRICH1 HHLA1 PNLIPRP2 USP9Y CACNB3 TUBB2B CYBB ICA1 ACOT7 BST2 LRRC32 RSAD2 GRIA1 ACIN1 SREK1IP1 RAB32 SERPINB1 ABCA2 NOTCH3 APOB PIWIL1 HDLBP GRN REG1B EIF4G1 BHMT SRP72 FOLR2 PLXNC1 MAGEA1 CHMP1A SRI CEP131 PRCP AP1S2 BASP1 TAPBP ARK2N SCG2 STOM DHCR7 SLC67A2 RGS2 SULT1A4 SLC7A7 FMNL1 INHBB MISP SIM1 DLG3 EIF3J KIR2DL1 PABPC4 JCHAIN MPPED1 VCAM1 RARA CCL16 BIK DPEP1 RFC5 CYTIP SETD1A MAP2K3 SLC29A2 ZNF711 H1-10 SLITRK5 CDK19 RAPGEF1 SULT2A1 H1-5 UQCRC1 IGF2 PDZRN3 ALDH5A1 GTPBP6 LAMB3 AGTR1 SLC6A15 PCBP1 TAP1 EVI2A LY6E FOXG1 CTRL PLIN2 RPL3L CAMK2A CD79B RBP1 ARHGDIB CAMSAP2 ZC3H4 RASSF2 MAST4 LGALS2 MCM3 BAZ1A E2F3 OR7A5 CD19 GZMB AUTS2 FAM8A1 CRYZ RFTN1 FGR SPAG5 F2 TRPV6 PUM1 FGA ACTA2 DBN1 SLC1A5 APBA1 SCN9A APOD WASF1 KIF14 TDP2 KDM1A PFKFB4 RHOA PNPLA6 CLIP3 CKMT2 SCNN1D CAPG EIF2S2 TBC1D1 FCER1G PHLDA2 CYP2C8 GMFG LCP1 PABPN1 CSTF2 CCT8 BHLHE40 P2RY14 IFI30 ELL TXNL1 BBS9 BSG LIMK1 DPP4 MDN1 PEX2 AKR1B10 RAB21 IRAK1 SPRR2D DSC2 TGFBI NEBL SEPHS1 SETBP1 IFI27 GUCA2B SOX2 TF CDKN3 ATP2A2 ADAM23 REG3A INS EXD2 CEL CTRB2 COL4A2 EXOC6B GLUD2 UGT2B11 EIF3B MAOB CSN3 NUCB2 EFHD1 CCNC HRG TLN1 BRF1 TRIM15 RASSF9 PLEC RABGGTB MS4A2 SFN RPS6KB1 PRSS23 SLCO2B1 ERAP1 PEBP1 THEMIS2 HBG1 CDH2 PRKCH GET3 NOP56 RBM14 ZYX CCND1 CYP4F3 NUP188 ARHGAP4 ZNF189 SOX1 COL1A1 ADPRH TRPC6 PLPP3 ISG15 PIEZO1 KNG1 PSMD11 ACSM2A SIGMAR1 LPCAT1 BPI MAGED1 SLC16A7 MAP4K2 BDH1 CDKN2D EMILIN1 TRIM29 NAT8 RASGRP2 CARTPT LGALS3BP KLK6 SORD PLPBP DSG3 CD3G TXLNA F13B PCK2 TACR1 SIPA1 TEKT2 NINL CDKN1C ITPRID2 MLLT1 CCPG1 ZMYM3 ITIH1 TLN2 NISCH TCF7 FCMR COLGALT2 MRAS CALCB GCKR ETV4 SLC20A1 SLC19A2 CAPZB MAP4K4 CST5 LECT2 EIF6 SPINK1 GPX7 S100A3 KRT9 CFHR2
Column: 41598_2021_83015_MOESM6_ESM.xlsx-Dataset_DEGs_in_metastatic_panc-Unnamed_3
Caption: DEGs in pancreatic cancer (Table S4) and 2517 DEGs in metastatic pancreatic cancer (Table **S5**)  Supplementary Table S5

Genes (203): ELK1 HERPUD1 YY1 RFX1 E4F1 VAX2 TFAP2A CEBPA CEBPB DBX2 ZBTB18 HOXC9 CDX2 BARX2 INSM1 ISX OTX2 PITX1 PKNOX1 REST SPDEF HENMT1 LHX3 NHLH1 CRX DBX1 RUNX1 HOXA10 MEIS2 TP53 POU3F3 GSC ELF1 MYC FOS GABPA NFIC SOX1 ARNT NFYA ZNF143 SIX1 JUNB SOAT1 PLAG1 NFE2 EBF1 PLAU ZEB1 NR4A2 ATF1 PATZ1 PITX3 ETV7 GATA1 VSX2 FOXC1 JUND IRF1 ZNF513 ARID3A NKX3-1 NR5A1 HNF1A MEF2A HOXC6 PPARA LHX8 TBXT HOXA5 MAFK NOBOX LMO2 MNX1 SP1 RBPJ ELF2 DLX3 EN1 NKX6-1 ETS1 FOXF2 PAX6 ELF3 GFI1 ATF6 GLI1 E2F1 FOSB GBX2 BACH1 RORA BACH2 CUX1 HOXB6 HOXB8 PBX1 HNF4A JUN LHX4 RARA HOXA7 ALX1 TAL1 HOXA9 GUCY2D HOXA3 EHF NR1H3 CREB1 HOXB7 CTCF ESR2 FOXJ1 TCF3 FOXA1 EOMES WT1 BARX1 HOXB13 GBX1 POU5F1 MSX1 HMX1 DMBX1 KLF7 PRRX1 RAB40B BARHL1 SPZ1 MYF5 HOXB9 HSF1 JDP2 FEV TFCP2L1 NRF1 NR6A1 PAX4 BSX PDX1 SF1 PHOX2A SRF TGIF1 EGR1 ISL2 PAX7 TCF12 MAFB HOXA13 TBX5 ZIC1 HOXB3 DLX5 PLAGL1 UBP1 RREB1 ESR1 FOXO1 ATF3 OTX1 NANOG POU4F3 TEAD1 RUNX2 PRRX2 ESRRA FOXK1 NKX1-1 ITGAL SP4 DLX2 NR5A2 POU6F1 ESX1 POU3F4 SPI1 POU2F1 STAT1 TFAP4 PAX5 TLX2 HOXC10 CEBPD FOXJ2 ONECUT1 PPARG SMAD1 HOXD8 POU3F2 MSX2 HOXD10 ASCL2 NKX2-1 MAF HOXB4 ATF4 FOXD3 NR1H4 RXRA FOXD1 ZBTB14
Column: 41598_2021_83015_MOESM6_ESM.xlsx-Transcription_factor-Analysis_Transcription_factor
Caption: DEGs in pancreatic cancer (Table S4) and 2517 DEGs in metastatic pancreatic cancer (Table **S5**)  Supplementary Table S5

Genes (924): CEACAM6 GOLGA2 ANKRD36 CLEC11A CFI MFAP4 NOTCH3 EMP3 MIOS EIF3J KHK IL2RA FOXF2 ADH7 FGB HMOX1 UBA2 AHNAK2 IL1RAP DCLRE1A CRISP1 RNF40 VSTM4 IDI1 DDTL NDUFA9 EFS ALB ELF4 PMPCB MRPS31 ANG EEF1A2 C8A ARHGDIA CHGB MATN2 F3 DPYSL2 AIP CD53 MATCAP2 ARID5B EGR3 MFGE8 LRRC15 PEX7 GPR183 CASP6 F8 FBLN1 ABR ERC2 IBTK UBD FAP PMP22 NR4A2 TRAT1 PDE6C LIMCH1 TNNI3 TGM5 HSPA8 ATP2A3 VCAM1 COL14A1 TADA2A IRF9 CDC25A CSN3 VNN2 CLIC2 FAM50A ANXA10 ATP5PB RBMX2 SEMA6C TXNL1 NKX3-1 MOXD1 MYLK ARK2N CD93 CD37 PIM2 PACSIN2 LUM PABPC4 TRIB2 ORC5 FLG UHRF2 TNNT2 CHSY1 CRYAA GSN TRIP4 SEC61B TNFAIP2 IL3 LTBP2 HBG1 EFR3B TNFRSF11B MXRA8 TTC28 DAB2 AGTR2 JCHAIN CALD1 ASCC3 EIF2S2 ZG16 DNAJB9 FBN1 ETFDH ETS2 BDNF FZD5 RRM1 CRISP3 CCDC144A NR4A1 BGN CAMP STAG2 GEM LGMN IGF1 CLCC1 SPTBN2 PLA2G2A CYB5A F13A1 COL4A1 COL1A1 FN1 FGL1 CTNND2 COL15A1 KCNIP4 SLC19A2 KIF17 CD52 CR2 SELP REM1 CYP3A5 USP9Y SERPINE2 GRM5 FOXF1 DPP4 RHOBTB3 GDI2 ADPRH ANXA3 TRAM2 ZNF593 SAMD4A ZNF280A HAS1 SLC25A16 ZNF165 MAPK13 SEPTIN4 BHLHE40 SCN2B TOM1L1 SYF2 ATRNL1 PAPPA SH3YL1 GLRA3 TUBA1A PDPN SRGAP2 APOF PDZRN3 DLD SERPINA3 EFEMP1 SLC2A3 TMPRSS15 UNC5C SCGB2A2 ACTA2 BST1 TFF3 MMP20 ZNF674 CRTAM POU4F2 ITM2A MAGEA12 AHDC1 SPON1 SV2C TAGLN ACTG2 ACTC1 CLDN5 SEC23A SRGN F2R ZNF354A PSMD6 EPB41L3 TEKT2 JAM3 NFE2L1 WFS1 UFL1 SP4 CHEK1 PSG3 EEF1B2 AHNAK CETN1 ISLR FCGR2A ALDH1L1 THY1 DOC2B PDE1A NRXN2 SCHIP1 ACVR2B MT1X CH25H CNIH3 ZYX RAMP2 NREP SLC16A4 ARHGDIB FOSB HLA-DQB1 PDCD2 CDH11 NFKBIB UGT2B7 PAMR1 AKR1B10 EIF4A2 LOX SIM1 FMOD CCNG1 EFCAB11 TAPBP GSTA2 ANKRD28 PDCD4 GAS2 EPHA3 ARPC1B LRP1 TYMP RBP4 MMP7 MYH11 GRM3 RAB40A HLA-DRB4 PHLDB1 AKAP12 BTN3A3 MRPL58 SEMA3C H2AC12 IFI27 KLK11 ANXA1 OR2J2 HBB MTHFD2 ABCA8 GSTA1 MRC2 AEBP1 SERPINI1 SCNN1A TSR1 HECTD4 APCS CEP57 AXL CAMSAP2 ZCCHC24 MPDU1 TWIST1 IGBP1 RNF144A AHR MACF1 MAGEB2 RTL8C FUT2 RBMS1 CXCL1 MICB FRZB CETP UQCRB IPO8 NUCB1 NT5E ITGB2 LYRM1 ACSM3 GNMT TRIAP1 NUPR1 SPRY1 DDR2 ACTR1B DMC1 LCP2 EPHX2 HTRA1 DEFB4A LYZ ELL2 FOLR2 EXOSC8 ACADM LUZP2 MDFI S100G MAOA TM7SF2 MPPED1 ATP2A2 FNBP1 ALDH1B1 PHLDA2 CRYZ FYN SCAI RUNX3 ZFP36 COL6A3 ADARB1 MTUS1 GNAI1 CAMK2A RPGRIP1 SVIL CHN1 PECAM1 HLA-DQA1 CDH5 PCYT2 PPY ITGA7 SFRP1 TRIP11 HSPD1 TRPA1 ZEB1 CPN2 CPVL KLK1 GAS7 PEX12 PLAU SUPT20H SCRG1 IER2 OLFML2B PRY2 SPEN MN1 CCL19 RAB4A RUNX1 ARFGAP3 GPC4 MNDA OLFML1 NAAA AFAP1 TDRD3 OARD1 SRPX AGR2 TNFRSF1A HSPG2 PCOLCE HBEGF CHRDL1 RNF113A PSMB8 SPARC ZNF195 HOMER2 TNC COL4A2 FGF12 CCT8 ACADL SELL REG1B COL8A1 PLN H4C3 TIMM8A IL1R1 CCL8 FBN2 IRF1 DLC1 CEP162 MUC6 NEK3 FBXW10B SEC61G IFITM1 CRIP1 UAP1 PEA15 RUNX1T1 KCTD12 INSM1 TMEM47 IGFBP3 CCN2 SMPDL3A ERG28 GJA1 BET1 ABCC9 STIMATE SCFD1 EIF3M IFITM2 TFF1 KIN PRRX1 AOX1 CXCL2 IRAG2 CTPS1 PRSS23 CAPZB HLA-A KLRB1 FCGR1A FPGT SAT1 HSD17B6 SERPING1 LAMB3 TIMP1 UCHL3 USPL1 DNAJB1 FBLN2 IFI16 SKAP1 IREB2 SVEP1 CDC14A RNF13 HSD3B1 AGT CST7 COL16A1 ZEB2 COL6A2 TBXAS1 OSR2 NOTCH2 HLA-DPB1 TPP1 TYROBP CSTA LY86 NNMT IFRD1 CEP170 GSAP ADAMTS3 FOXC1 CNTNAP2 RAC2 HLA-DPA1 PAGE1 RRAD PALM2AKAP2 SPOCK3 PIGF NAP1L3 FHL1 HLA-F SULF1 LETMD1 ZFR2 AASS RND3 HAX1 KIF11 HLA-DMB RHD BDKRB2 RGL1 LGALS1 SERPINI2 DOK5 SNAPC1 GLMN LOXL1 ASNS PTGS2 ENPP2 KIF2C CXCL6 PRCC MMP8 CCL4 RFXAP GDF10 LGALS4 MB SULT1A4 THBS2 MMP2 ZC3H15 B3GALT2 FHL2 GADD45G IFT88 CTSS CXCL9 POSTN PAX5 PALLD CES1 PDE4B CLEC2B GATM ALDOB GALT RFTN1 ANGPTL7 RXYLT1 KRT19 CNN1 UST MYL7 AOAH PPEF2 MAF CFHR4 C1R COL5A2 FCER1A EDNRA PPP1R3A CXCR4 SCGN PDGFRB MUC5AC MPHOSPH8 LAMA4 AGA RAPSN LDHB RBP1 APOC1 PLXNC1 KCNJ2 TTYH2 IL1RN FCER1G RAD17 CD48 PRSS3 MAP2K6 PHKA1 HLA-DRA MECP2 NBL1 FSCN1 ABCA2 IGFBP4 BNIP3 CENPA NPM1 COCH DEFB1 CFH LGALS3BP TRIM22 ERI2 RPS6KB1 RPP40 PTGDS COPS5 CXCL8 PLEKHM1 CYBB YWHAE ACTB GAS1 RABL3 IPO13 RASSF9 PDCL FKBP5 DHX29 MTMR11 BCL9 DIO2 TGFBI PPARD NID1 HAPLN1 ELMO1 MSN FDX1 FLI1 ITGA1 CXCL10 ZNF117 TSC22D1 LRRC32 LPCAT4 PIKFYVE ABLIM1 RASA3 IL9 SCG2 MPG VASP EMC2 ERAP1 LST1 RPL7 EVI2B CDK19 CD14 GTF2E2 TPBG TRPC6 ZNF711 SFRP4 VEGFD MRAS SC5D ITGBL1 BCKDHB ADAMTS2 PTPRC PGR CTSA JUNB IRS1 TNS2 FOS CCL27 SART3 THBS1 PRL ST6GAL1 HSPA1A AKAP9 LAMC1 COX5B SOX11 CRHBP UGT2B11 TPSD1 ENG PEX2 RGS1 TCF21 PRDX3 TPM2 SLC39A8 ALOX5 CCT6A MYO6 CASP1 PPP2R2B BCAT1 SEC23B PIGH MTTP COL3A1 IL6 ITGB5 PLAUR ABCD3 PLA2G10 MCFD2 THBS4 PI3 MXRA5 CCL5 HSDL2 MKNK1 NDC80 MAFF CEACAM7 CA12 REG3A CTSK AOC3 DCLK1 MFN1 MMP1 UCHL1 PER2 TNNC2 VRK2 EPHA5 PTPN20 KHDRBS2 CPSF6 FXYD1 MX1 PPFIBP1 SNX4 ELOVL5 NID2 CYTIP MEOX1 COPS2 EGR2 MRNIP DMP1 ACD MSH4 BMPR2 LCT MEF2C ESM1 ADAMDEC1 NDEL1 TEK APOE CCL20 NFKBIL1 PRORP ERF PRPS2 SRPK1 GSDME RNF24 PENK ADGRB3 AQP4 DUSP1 MTX2 PROM1 CBLB COL11A1 CLNS1A SEC16A LCN2 IFNB1 GRB14 HLA-DMA GRIA3 SERPINA1 GRN IFI30 DEFA5 PNMA2 S100A9 MATN3 DPM1 GNA15 GBX2 PPOX LIPA PLAT MYOF TULP3 TFF2 HBA1 GNPDA1 VCAN BBIP1 CSDC2 C1S RGS10 SERP1 GTF2A1 MEOX2 PTGIS CD27 SPTAN1 GJA4 PFKP E2F2 GATA6 TBC1D31 NDN ART3 MNT IL10RA AP3B2 MFAP5 OLFM4 CCN1 LCP1 THOC1 CCPG1 GPC3 LTBP1 LAPTM5 THAP12 TGM2 ZNF268 CAVIN1 POU1F1 SPATA31C2 CD74 NR2C1 COL1A2 NR4A3 BASP1 DMD LY96 ARG1 S100A10 DMTF1 IGFBP6 SERPINE1 ASPA ALG13 TPM4 NUP58 DPYSL3 NR2F2 HLA-B IL18R1 SERPINB1 TYK2 SRP54 ZNF33B AREG ZBTB35 HCLS1 CFB GSTM3 CRP AOC1 TUBA1B DNM3 SLC16A3 ZFHX2 FNTA LEF1 IGFBP7 H1-1 ETV1 C7 R3HCC1L CST1 ANO3 COMP MYL9 SETBP1 PEX11A PHACTR4 TAF4B TACR3 RPL35 ZZEF1 RPL36AL SLC25A5 MYOM2 HABP2 GPX2 SAPCD1 PNLIPRP1 CSN1S1 PDE3B SERPINF1 CCL21 TSPAN1 HSD17B8 GPM6B CYP1B1 CDKN3 FMO5 SELPLG ZNF688 BRPF1 GLS2 HTT SORL1 HOPX WDR46 EMILIN1 GPNMB MDK TCN1 CHD1L INTS10 STOM SLC26A3 HSD11B1 LILRB4 SLIT2 CCDC181 SEPTIN9 BST2 SNTB2 FZD7 KIAA0753 GPRASP1 FLNA PNPLA2 AKR7A3 ARHGEF10 S100A11 RABGGTB LCK
Column: 41598_2021_83015_MOESM4_ESM.xlsx-Dataset_DEGs_in_chronic_pancrea-Unnamed_3
Caption: There are 965 DEGs in chronic pancreatitis (Table **S3**)  Supplementary Table S3

Paper: PMC7873308 (part 1 of 2)
